Paper: PMC13800907
Source: Rummagene, which extracts columns of genes from supplementary tables. Genes are given as human symbols even where the study used another organism, and not in the table's order.

Column: v1.xml-Table_1-Gene
Genes (9): SF3B1, EZH2, ZRSR2, SRSF2, STAG2, U2AF1, RUNX1, BCOR, ASXL1
